Paper: PMC9577289
Source: Rummagene, which extracts columns of genes from supplementary tables. Genes are given as human symbols even where the study used another organism, and not in the table's order.

Column: DataSheet_1.docx-0-Antibody
Caption: scanner (Nanozoomer Digital Pathology). All primary antibodies used for IHC analysis were listed ( **Supplementary Table S1**)  Click here for additional data file
Genes (7): CD274 CD4 CD68 CD8A LAMP3 MPO PTPRC
